Gene lists read by software from the paper's tables and supplementary files (Rummagene). Names were converted to human gene symbols, whatever the organism studied; row order is not kept.

Genes (5): AGTR2 CCL5 CCR1 CCR5 GAPDH
Column: Table_1.DOCX-1-Gene
Caption: for PCR and qPCR were designed according to the rat sequences found in GenBank (**Supplementary Tables 1**)  Click here for additional data file

Paper: PMC7544837
